Paper: PMC13602669
Gene lists read by software from the paper's tables and supplementary files (Rummagene). Names were converted to human gene symbols, whatever the organism studied; row order is not kept.

Column: 12917_2026_5835_MOESM1_ESM.xlsx-Sheet1-Table_S1_List_of_primer_sequences_used_for_qPCR
Genes (7): CD36, CLDN15, GAPDH, HSPA2, HSPB9, IL18BP, RAG2
